Gene lists read by software from the paper's tables and supplementary files (Rummagene). Names were converted to human gene symbols, whatever the organism studied; row order is not kept.

Genes (1994): AANAT, ABCB11, ABCC9, ABCE1, ABI2, ABLIM1, ABRA, ABRAXAS2, ABTB2, ACAA2, ACACA, ACAP3, ACD, ACE2, ACIN1, ACOX1, ACP5, ACSS2, ACTA1, ACTC1, ACTL6B, ACTN4, ACTR1A, ACTR2, ACVR1B, ACVRL1, ACY1, ADAM10, ADAM23, ADAMTS13, ADAMTSL4, ADCY10, ADCY3, ADCY6, ADCY7, ADCY8, ADD1, ADH5, ADIPOR1, ADPGK, AFAP1, AFTPH, AGER, AGFG1, AGL, AGT, AHSA1, AICDA, AIF1, AIFM1, AIPL1, AK2, AKAP19, AKAP4, AKAP6, AKAP8L, AKAP9, ALCAM, ALDH7A1, ALDOB, ALDOC, ALG13, ALPG, AMBRA1, AMFR, AMH, ANAPC2, ANAPC5, ANK1, ANKRA2, ANKRD1, ANKRD2, ANKRD23, ANKS1A, ANKZF1, ANXA11, ANXA3, ANXA5, AOX1, AP1G1, AP1G2, AP1M1, AP1M2, AP2B1, AP4E1, APEH, APEX1, APEX2, APOA2, APOBEC3G, APOH, APTX, AQP4, ARAP1, ARF4, ARF6, ARFGAP1, ARFGAP3, ARFGEF1, ARFIP2, ARHGAP17, ARHGAP19, ARHGAP21, ARHGAP27, ARHGAP5, ARHGDIG, ARHGEF1, ARHGEF18, ARHGEF4, ARHGEF6, ARID1B, ARID4A, ARID4B, ARL5A, ARL5B, ARL6, ARNT, ARSA, ASAH1, ASAP2, ASB13, ASB8, ASGR1, ASNS, ASS1, ATF6, ATF6B, ATG10, ATG16L1, ATN1, ATP2A3, ATP2B2, ATP4B, ATP5F1B, ATP5MF, ATP5MK, ATP6AP1, ATP6V1B1, ATP6V1E1, ATPAF2, ATXN3, AURKAIP1, AVP, AVPR1B, AZU1, BACH2, BAG1, BAG4, BAIAP2, BAIAP2L1, BAIAP3, BANF1, BANK1, BAX, BAZ1B, BAZ2A, BBS4, BCAS1, BCAS2, BCHE, BCKDK, BCL10, BCL11B, BCL2L1, BCL2L14, BCLAF1, BDP1, BECN1, BEND5, BEST1, BET1, BFSP1, BFSP2, BID, BIRC7, BLM, BLMH, BLOC1S1, BMP2, BNC2, BNIP3L, BORCS5, BPY2, BRAF, BRCA1, BRCA2, BRCC3, BRIX1, BRWD1, BSPRY, BST1, BTAF1, BTC, BTLA, BYSL, C11orf65, C1QC, C1QL3, C1QTNF5, C1orf94, C2, C3, C4A, C5AR1, C6, C6orf47, CA12, CAB39, CABP1, CABP2, CACNB2, CACNB4, CACNG2, CACNG3, CADM4, CALB2, CALCA, CALY, CAMK2G, CAMP, CAPZA2, CARD10, CARD16, CARD18, CARHSP1, CASKIN1, CASP4, CASP5, CASP7, CASP9, CBL, CBR1, CBY2, CCAR1, CCDC141, CCDC17, CCDC42, CCDC85B, CCDC90B, CCDC92, CCIN, CCK, CCKAR, CCL1, CCL22, CCL24, CCL26, CCL3, CCL3L1, CCL4, CCL7, CCNA1, CCNB2, CCND2, CCNE1, CCNF, CCNT1, CCR5, CCR6, CCT2, CCT7, CD14, CD244, CD247, CD2BP2, CD36, CD3G, CD5L, CD8B, CD9, CDC14A, CDC14B, CDC20, CDC37, CDC42EP2, CDC42SE2, CDC6, CDH1, CDH16, CDH18, CDH24, CDH4, CDH6, CDH9, CDK1, CDK13, CDK17, CDK20, CDK4, CDK5R1, CDK5R2, CDK8, CDKL1, CDKN1B, CDKN1C, CDKN2D, CDR2, CDX1, CDYL, CEACAM5, CEACAM6, CEACAM8, CEBPG, CEL, CELSR1, CENPO, CEP170, CEP192, CEP250, CES1, CETN1, CETP, CFAP68, CFB, CFTR, CGA, CHD4, CHD8, CHLSN, CHMP1A, CHMP1B, CHMP4B, CHMP4C, CHMP6, CHMP7, CHRDL1, CHRM4, CHST4, CHTF8, CHUK, CIAO1, CINP, CKAP4, CKM, CLCA1, CLCF1, CLDN5, CLDN6, CLDN7, CLEC1B, CLEC3B, CLIC4, CLIC6, CLK4, CLPB, CLSPN, CLSTN1, CLSTN3, CLTA, CLTB, CLU, CMAS, CMTM8, CNBP, CNDP1, CNMD, CNOT1, CNOT8, CNPY2, CNST, CNTF, COASY, COL23A1, COL25A1, COL3A1, COL4A1, COL4A2, COL4A6, COL7A1, COL8A1, COL9A2, COL9A3, COMMD5, COMMD7, COPA, COPB2, COPS7B, COX5B, CP, CPE, CPNE4, CPNE7, CPSF6, CPXM2, CR2, CRB2, CRELD2, CRH, CRHBP, CRHR2, CRIP1, CRIP2, CRIPT, CRP, CRTC1, CRTC2, CRYAA, CRYAB, CS, CSF1, CSF2RB, CSNK1G1, CSNK1G2, CSPG5, CST3, CST7, CSTF2T, CSTPP1, CTNND1, CTRB1, CTRC, CTSE, CTSH, CTTNBP2, CUL2, CUL4A, CUTC, CXCL1, CXCL13, CXCL5, CYB5R1, CYBA, CYLD, CYP11B1, CYP11B2, CYP17A1, CYP1A1, CYP2C19, CYP2C9, CYTIP, CZIB, DAB2IP, DACH1, DACH2, DAO, DAPP1, DBP, DCLRE1C, DCP2, DCTN4, DCUN1D1, DDB2, DDC, DDIT3, DDX18, DDX49, DDX56, DEDD2, DEF6, DEFB1, DFFB, DGCR2, DGCR8, DGKD, DGKQ, DHDDS, DHFR, DHPS, DHX36, DHX9, DIAPH1, DIAPH2, DIAPH3, DICER1, DKK1, DLG2, DLGAP3, DMTF1, DMXL2, DNAJC10, DNAJC30, DNAJC7, DNALI1, DNM1L, DNMT1, DOC2A, DOCK3, DOCK9, DOHH, DOK2, DOK4, DOK7, DPH1, DPM3, DPY30, DPYSL4, DRAP1, DRD2, DRD5, DRP2, DST, DTL, DTNB, DTX3, DTX3L, DUOX2, DUSP23, DUSP26, DUSP4, DYNLL1, DYNLL2, DYRK2, DZIP1, DZIP3, E2F2, E2F3, E2F4, E2F5, EAF1, EBF1, EBI3, EBNA1BP2, ECE1, ECH1, ECHS1, EDN1, EDN3, EEF1D, EEF1G, EFCAB6, EFEMP1, EFHC1, EFNA1, EFNB3, EFS, EFTUD2, EGFL7, EGR2, EHHADH, EID2B, EIF1AX, EIF2AK1, EIF2S1, EIF3B, EIF3G, EIF3H, EIF3J, EIF4EBP1, EIF4EBP2, EIF4G3, EIF5A, EIF6, ELAC2, ELANE, ELF2, ELL, ELOA2, ELOB, ELP2, ELSPBP1, EMCN, EME1, EN1, ENAH, ENPEP, ENPP1, ENTPD2, EPB41, EPB41L1, EPHB6, EPM2A, EPN2, EPN3, EPO, EPOR, EPPK1, EPS15L1, ERBIN, ERF, ESRRA, ESRRB, ESRRG, ETV4, ETV7, EVC2, EVI5, EVPL, EXO1, EXOC4, EXOC7, EXOC8, EXOSC1, EXOSC10, EXOSC2, EXOSC5, EXOSC6, EXOSC8, EXOSC9, F11R, F12, F13A1, F2RL1, F5, F9, FABP3, FAF1, FANCA, FANCE, FANCI, FATE1, FBL, FBLN1, FBLN2, FBXO21, FBXO3, FBXO30, FBXW8, FCGRT, FCN2, FDXR, FES, FEZ1, FFAR1, FGA, FGD1, FGF1, FGF18, FGF4, FGF7, FGF8, FGFR2, FGG, FGR, FIBP, FKBP3, FKBP8, FLACC1, FNBP1, FNBP1L, FNDC5, FOLR1, FOXA1, FOXA2, FOXA3, FOXL2, FPR1, FRK, FRYL, FSD1, FST, FUNDC2, FXYD3, FZR1, G2E3, GAB3, GABARAPL1, GABRA3, GABRA4, GABRB1, GABRB3, GABRG3, GABRR2, GADD45B, GAL, GALNT1, GALNT5, GALNT6, GAN, GAPVD1, GAS7, GATAD2A, GATD1, GBA1, GBE1, GBF1, GCK, GDF11, GDF7, GDI1, GFAP, GFI1, GFRA1, GFRA2, GIT1, GJB3, GLDC, GLG1, GLRB, GM2A, GMEB2, GMIP, GNA15, GNAI2, GNAI3, GNB3, GNB5, GNE, GNG3, GNG5, GNGT1, GNPDA1, GNRH1, GNRHR, GORASP1, GP5, GPBP1, GPKOW, GPM6A, GPR135, GPR151, GPR37, GPRASP1, GPRC5C, GPS1, GPSM1, GPSM3, GRAP2, GRHPR, GRIA1, GRIA2, GRIK1, GRIK2, GRIK3, GRIK4, GRIK5, GRIN1, GRIN2C, GRIN3A, GRIPAP1, GRM1, GRM3, GRM8, GRPEL2, GSC, GSPT1, GSTM3, GSTM4, GTF2E1, GTF2E2, GTF2F1, GTF2I, GTPBP1, GTPBP3, GUCY2D, GULP1, GYG1, GYG2, GYPC, H1-5, H2AC20, H2AC4, H2AZ1, H2BC15, H2BC3, H2BC5, H4C1, HAAO, HADHB, HAND1, HAT1, HCST, HDAC1, HDAC3, HDDC3, HDHD3, HEATR1, HEBP2, HECW1, HERPUD1, HES6, HEXA, HEXB, HEXIM2, HHEX, HINFP, HINT1, HIP1R, HIPK2, HIRA, HIVEP2, HK2, HLA-DMB, HLA-G, HLF, HM13, HMGB1, HMGN2, HMGXB4, HMOX2, HNF1B, HNF4G, HNRNPA1, HNRNPD, HNRNPF, HNRNPK, HOXA1, HOXC4, HOXD10, HOXD11, HOXD12, HPF1, HPN, HPS5, HPS6, HRH2, HSBP1, HSD17B14, HSD17B4, HSF1, HSF2BP, HSPA1A, HSPA2, HSPA4, HSPB6, HSPB8, HTR1B, HTR4, HTR7, HTRA2, HTT, HUS1, HYLS1, IAPP, ICAM2, ICAM5, ID2, IDH2, IDH3A, IDUA, IFITM2, IFT20, IFT38, IFT54, IFT80, IGF2BP2, IGSF1, IKBKB, IKZF1, IKZF2, IL10, IL12A, IL13, IL18BP, IL18RAP, IL21R, IL23A, IL27, IL32, IL33R, IL36R, IL7, IL9, IMMT, IMP3, IMPA1, INCA1, ING2, ING3, INHA, INHBC, INSC, INTS1, INTS11, INVS, IPO11, IQGAP2, IRAK2, IRAK4, IRF2, IRF2BP1, IRX4, IRX5, ISG20L2, ISL2, ITGA11, ITGB4, ITGB5, ITGB6, ITIH4, ITLN1, ITM2B, ITPRID2, JPH2, JUND, KCNA2, KCNB1, KCNB2, KCND1, KCND3, KCNE2, KCNG2, KCNH2, KCNJ15, KCNJ6, KCNN2, KCNN4, KCNQ3, KCNQ4, KCNS3, KDM5D, KDM6A, KHDC4, KIAA0408, KIAA1549, KIF15, KIF18A, KIF22, KIF3B, KIF3C, KIF4A, KIF5B, KIFAP3, KIR3DL1, KLF13, KLF4, KLF5, KLF6, KLHL1, KLHL26, KLHL27, KLHL35, KLK10, KLK3, KLK4, KLK5, KLKB1, KLRC3, KLRK1, KNG1, KRT1, KRT13, KRT14, KRT2, KRT5, KRT6B, KRT7, KRT8, KTN1, LAMA1, LAMA5, LAPTM4A, LCMT1, LDB1, LDHA, LDHB, LDLR, LEMD3, LENG1, LEO1, LEPR, LGALS4, LGALS7, LHCGR, LIFR, LIMK1, LIMS1, LIMS2, LIN9, LITAF, LLGL1, LMNB1, LMNB2, LMO2, LMX1B, LNX1, LONRF3, LPAR1, LPP, LRFN1, LRG1, LRP1, LRP1B, LRP2BP, LRRC41, LRRC4C, LSAMP, LSM14B, LSM5, LSM6, LSR, LTB4R, LTBP1, LTBR, LUC7L2, LUM, LYAR, MAEA, MAF1, MAFB, MAGEB18, MAGED2, MAGI3, MAGOH, MAMSTR, MAN1A2, MAN2C1, MAOA, MAP1A, MAP1S, MAP2K1, MAP2K2, MAP3K3, MAP4K4, MAPK11, MAPK3, MAPRE2, MARCKSL1, MAS1, MASP1, MASP2, MBD3, MBD6, MBL2, MCF2L, MCHR1, MCHR2, MCL1, MCM10, MCM3, MCM4, MCRS1, MCUB, ME2, MECR, MED16, MED17, MED25, MED26, MEF2A, MEF2B, MEN1, MEOX2, MEP1A, METAP2, MEX3D, MFAP4, MFN1, MIB2, MICA, MICAL2, MICB, MID1, MITF, MLLT1, MLN, MLPH, MMP13, MMP17, MMP2, MMP8, MNAT1, MOCS2, MPDU1, MPP1, MPP2, MPP4, MPZ, MRC1, MRE11, MRPL17, MRPL19, MRPS12, MRPS22, MRPS26, MRTFB, MS4A7, MSH3, MSR1, MST1, MSX1, MT-CO2, MT-CO3, MT1G, MTA2, MTCH1, MTF1, MTMR7, MTNR1A, MTRES1, MTUS2, MYBPC1, MYH14, MYL12A, MYO10, MYO18A, MYO3A, MYO7A, MYOZ2, MYRIP, MZF1, N4BP2, N4BP3, NAA10, NAA38, NAB2, NACA, NACC1, NAGPA, NAIP, NAP1L1, NAP1L5, NAPG, NARF, NARS1, NBEA, NBN, NBR1, NCAM2, NCAPG2, NCBP1, NCDN, NCF2, NCK1, NCOA1, NCOR2, NDC80, NDEL1, NDFIP2, NDOR1, NDRG1, NDRG2, NDUFA7, NDUFAF1, NDUFB8, NECAB3, NEDD1, NEDD4, NEIL1, NEK2, NEK3, NELL1, NEUROD1, NF2, NFAT5, NFE2, NFKBIZ, NFRKB, NGB, NIF3L1, NIN, NINL, NISCH, NIT1, NKD1, NKD2, NLE1, NLGN2, NLK, NLRC4, NLRP4, NME2, NMI, NOB1, NOC2L, NOC4L, NOG, NOL11, NOL3, NOM1, NOMO3, NOS1, NOS1AP, NPAS4, NPC2, NPFFR2, NPLOC4, NPM3, NPPA, NPR1, NPR2, NPTX1, NPY2R, NR1I2, NR2C1, NR6A1, NRBF2, NRBP1, NRG1, NRXN1, NRXN2, NRXN3, NTF4, NTNG2, NUAK1, NUB1, NUBP1, NUDT18, NUDT3, NUP160, NUPR1, NXPH2, NXPH3, OBSCN, OCLN, ODC1, ODF2, ODF2L, OGDH, OGFOD2, OIP5, OLFM2, OLFM4, OPCML, OPRL1, OPTN, OSBP, OSGEP, OSMR, OSTF1, OTC, OTUB2, OTX1, OVGP1, OXTR, P2RX1, P2RX3, P2RX6, P2RX7, P2RY2, P4HA3, PA2G4, PABPC4, PAEP, PAK4, PALS1, PANX1, PARD3B, PARK7, PARN, PAWR, PAX3, PAXIP1, PBXIP1, PCBD1, PCBD2, PCBP4, PCDH8, PCDHA4, PCID2, PCNP, PCSK1, PCSK2, PDCD10, PDCD11, PDE4DIP, PDE5A, PDGFB, PDGFRA, PDHA2, PDHX, PDIA4, PDIA5, PDIK1L, PDLIM3, PDP2, PEA15, PEBP4, PEG10, PELI1, PELI3, PEX19, PEX5, PEX7, PFDN4, PFKFB2, PFKL, PGD, PGF, PGM1, PGR, PGS1, PHACTR1, PHACTR4, PHGDH, PHKA1, PHKB, PHKG1, PHOX2A, PI3, PICK1, PIGT, PIH1D1, PIK3C2B, PIK3R1, PIK3R3, PILRB, PIM2, PIN1, PIN4, PISD, PITPNB, PITPNM1, PKD2L1, PKHD1, PKIA, PKN1, PKN3, PKP1, PKP3, PLA2G15, PLA2G1B, PLAAT4, PLCD1, PLCE1, PLD1, PLEK, PLEKHA5, PLEKHA8, PLEKHF1, PLEKHG4, PLEKHM2, PLIN3, PLK2, PLP2, PLXDC1, PLXNA2, PLXNB1, PNMA6A, PNPLA2, POLB, POLD1, POLD4, POLE, POLE2, POLE4, POLH, POLL, POLR2E, POLR2F, POLR2L, POLR3F, POLRMT, POU2AF1, POU5F1, PPARD, PPFIA3, PPFIA4, PPIB, PPIC, PPIH, PPIL1, PPIL2, PPM1D, PPM1J, PPP1R12B, PPP1R13B, PPP1R15A, PPP1R16A, PPP1R1B, PPP1R2, PPP1R3B, PPP1R3D, PPP2CB, PPP2R5A, PPP2R5B, PPP2R5C, PPP3CB, PPP4R1, PPP4R2, PPP6C, PPRC1, PQBP1, PRB4, PRC1, PRDX5, PRKAA2, PRKAB1, PRKACA, PRKAG1, PRKD2, PRKDC, PRMT2IP, PRMT5, PRND, PROCR, PRP4K, PRPF8, PRPH2, PRPSAP2, PRR13, PRRX1, PRSS1, PRSS2, PSG5, PSMA1, PSMA4, PSMA5, PSMB1, PSMB3, PSMC2, PSMC3IP, PSMC5, PSMC6, PSMD11, PSME1, PSME2, PTCD3, PTF1A, PTGER1, PTGER3, PTGES2, PTGS2, PTH, PTH1R, PTK6, PTOV1, PTPN11, PTPN14, PTPN22, PTPN23, PTPN3, PTPN4, PTPRD, PTPRG, PTPRH, PTPRK, PTPRZ1, PTRH2, PTTG1, PXMP4, RAB11A, RAB11FIP5, RAB14, RAB1B, RAB25, RAB35, RAB38, RAB3B, RAB3D, RAB3IP, RAB40C, RAB5A, RAB5C, RAB7A, RAB8A, RABAC1, RABIF, RAC2, RAC3, RACGAP1, RAD21, RAD51AP1, RAD51C, RAD54B, RAF1, RAI1, RALBP1, RALGDS, RAMAC, RARG, RASA2, RASA4, RASGEF1C, RASGRF1, RASL11B, RAVER1, RAX, RAX2, RB1, RBBP4, RBBP5, RBBP8, RBL2, RBM24, RBM41, RBM4B, RBM5, RBP3, RBPMS, RCAN1, RCC2, RDH5, RDX, REG3A, RELT, REN, REPS1, REPS2, RER1, RERE, REST, RETREG2, REV1, RFC3, RFC5, RFX2, RFX4, RGPD5, RGS1, RGS17, RGS18, RHOC, RHOQ, RHOXF2, RICTOR, RIF1, RILPL2, RIN1, RING1, RLN2, RNASE1, RNASEL, RND1, RNF11, RNF115, RNF126, RNF168, RNF2, RNF220, RNF32, RNF34, RNF8, RNH1, RO60, ROCK1, ROCK2, ROGDI, RORB, RPGR, RPGRIP1, RPH3AL, RPL12, RPL15, RPL17, RPL18A, RPL23, RPL30, RPL36, RPL41, RPP30, RPRD1B, RPS10, RPS13, RPS15, RPS15A, RPS16, RPS26, RPS3A, RPS6KA1, RPS6KA2, RPS6KA3, RPS6KA6, RPS8, RPSA, RRAD, RRAGC, RRAGD, RRAS2, RRN3, RRP12, RSF1, RTN4R, RUSC1, RUSC2, RXFP2, RXRA, RXRB, RYR1, S100A6, S100P, S1PR3, SAAL1, SACS, SAFB, SALL1, SAMM50, SAP18, SARNP, SASH3, SATB1, SCAND1, SCD, SCG3, SCGN, SCLT1, SCN10A, SCN3A, SCN3B, SCN4A, SCNM1, SCYL1, SCYL2, SDSL, SEC13, SEC14L1, SEC24A, SEC24B, SECISBP2, SEL1L3, SEMA4B, SEMA4G, SEMA6D, SEMG1, SENP3, SEPHS1, SERGEF, SERPINA4, SERPINA5, SERPINA7, SERPINE2, SERTAD3, SESN1, SET, SFI1, SFTPA2, SGCZ, SGK3, SGSM3, SH2B3, SH2D3C, SH3BP1, SH3GL2, SH3GLB1, SHC4, SHE, SHMT1, SI, SIGLEC6, SIM1, SIM2, SIPA1L1, SIRT3, SIRT6, SIRT7, SKIC2, SKIL, SLA2, SLAMF6, SLC12A1, SLC12A9, SLC16A10, SLC16A2, SLC16A8, SLC17A1, SLC25A6, SLC26A8, SLC2A4, SLC33A2, SLC34A1, SLC35E1, SLC37A1, SLC38A3, SLC3A2, SLC6A1, SLC6A12, SLC6A9, SLC7A8, SLC8A1, SLC8A2, SLC9A3, SLC9A5, SLC9A6, SLN, SMAD2, SMARCB1, SMARCD1, SMARCD2, SMARCD3, SMG1, SMG7, SMO, SMPD1, SMYD1, SMYD3, SNAP25, SNAP91, SNAPIN, SNCA, SNCB, SNCG, SNIP1, SNRNP200, SNRPA1, SNRPD3, SNRPN, SNTB2, SNTG2, SNX18, SNX24, SNX7, SOBP, SOCS2, SOD1, SON, SORD, SORL1, SOSTDC1, SOX11, SOX13, SOX4, SOX5, SP100, SPARCL1, SPATA46, SPG7, SPI1, SPIN1, SPINT1, SPN, SPOCK2, SPRR1A, SPSB1, SPTB, SPTLC2, SRFBP1, SRGAP3, SRP68, SRPX2, SRRT, SSBP2, SSBP3, SSBP4, SSH2, SSTR5, SSX3, ST3GAL3, ST6GALNAC6, STAR, STAT6, STATH, STAU1, STK11IP, STK16, STK25, STK36, STK38L, STK39, STK40, STOM, STOML2, STOML3, STX11, STX2, STX4, STX7, STXBP4, STXBP6, STYXL1, SUB1, SUPT3H, SWAP70, SYCP3, SYNC, SYNCRIP, SYNJ1, SYNPO, SYT3, SYT5, SYT6, SYT8, SYTL4, TACC2, TACR1, TACR2, TAF1, TAF13, TAF1D, TAL1, TALDO1, TANK, TAOK2, TAP1, TAPBP, TARS1, TASP1, TBC1D10A, TBC1D25, TBC1D3F, TBC1D8, TBCB, TBCD, TBK1, TBP, TBPL1, TCAP, TCERG1, TCFL5, TCTA, TEAD2, TEAD4, TEC, TEF, TEP1, TERF2, TESC, TESK2, TFB2M, TFDP1, TFDP2, TFPI2, TFPT, TFR2, TGFB1, TGFBR1, TGFBR3, TH, THAP11, THRA, THRB, TIAL1, TIMP4, TINAG, TIPE1, TIPIN, TIRAP, TJP1, TLE2, TLE3, TLE4, TLR1, TLR9, TM2D1, TMCO6, TMED10, TMEM216, TMEM33, TMEM62, TMEM9B, TNC, TNFAIP3, TNFRSF10B, TNFRSF11B, TNFRSF1B, TNFSF18, TNFSF4, TNFSF8, TNFSF9, TNNC1, TNNC2, TNNT2, TNNT3, TNS1, TOLLIP, TOM1L2, TOR1AIP2, TOX4, TPD52L1, TPI1, TPPP, TPR, TPST2, TRAF1, TRAPPC4, TRDMT1, TRIAP1, TRIM16, TRIM17, TRIM23, TRIM29, TRIM32, TRIM33, TRIM9, TRIOBP, TRMT1, TRPC6, TRPM7, TRPT1, TRPV2, TSC22D3, TSG101, TSN, TSNAX, TSPOAP1, TSPYL1, TSR2, TST, TTF1, TTN, TTR, TUBA3C, TUBGCP2, TUBGCP3, TWF1, TWSG1, TXN, TYK2, TYR, U2AF2, UACA, UBA3, UBASH3A, UBE2E1, UBE2G1, UBE2K, UBE2Q1, UBE2V1, UBE2Z, UBQLN2, UBXN11, UBXN2B, UCHL5, UFD1, UHRF2, ULBP3, ULK1, UNC119, UNC13D, UNC5A, UPP2, USH1G, USP18, USP2, USP20, USP21, USP28, USP39, USP47, USP49, USP53, USP54, USP9Y, UTY, UXT, VAMP1, VAMP4, VAPA, VAV3, VCP, VEPH1, VEZT, VIPR1, VPREB3, VPS26B, VPS29, VRK2, VSTM2L, VTN, WAC, WASF1, WASF2, WASHC2C, WBP1, WDR13, WDR24, WDR5, WDR62, WFS1, WIPF3, WNT3, WNT4, WNT6, WSB2, XAF1, XBP1, XCL1, XIAP, XPC, XPO1, XPO6, XRCC3, XRCC6, YME1L1, YRDC, YTHDC1, YWHAZ, YY1, ZBTB12, ZBTB33, ZBTB5, ZBTB6, ZBTB7B, ZC3H7A, ZC3H7B, ZC4H2, ZFAND3, ZFAND5, ZFP36, ZFP64, ZFP91, ZHX1, ZIC1, ZIC3, ZMIZ2, ZMYM2, ZNF136, ZNF142, ZNF20, ZNF274, ZNF287, ZNF341, ZNF365, ZNF384, ZNF408, ZNF423, ZNF439, ZNF440, ZNF467, ZNF518A, ZNF559, ZNF580, ZNF581, ZNF587, ZNF592, ZNF593, ZNF622, ZNF639, ZNF709, ZNF76, ZNF8, ZNRF3, ZP2, ZP4, ZRANB2, ZSCAN20
Column: 12859_2017_1969_MOESM2_ESM.xls-Sheet1-OSMR
Caption: Table 3. The precision, recall and F-measure of CPL algorithm based on RGFSN are 0.3**2**  PredictedComplex.xls is the prediction results of CPL algorithm based on RGFSN. (XLS 622 kb)

Genes (1948): A2M, AAGAB, AAMP, AARS1, ABCA1, ABCB11, ABCC8, ABCD1, ABCD4, ABHD5, ABI2, ABI3BP, ABRAXAS1, ABRAXAS2, ACAN, ACAP3, ACD, ACE, ACE2, ACHE, ACO2, ACTL6A, ACTL7A, ACTN4, ACTR10, ACTR3B, ACTR8, ACVR2A, ACVRL1, ADAM2, ADAM23, ADAMTS13, ADH5, ADISSP, ADORA2A, ADPGK, ADRA1B, AFAP1, AFF4, AGRP, AGTPBP1, AHCYL1, AHSA1, AIF1, AIFM1, AIMP2, AIP, AJAP1, AK2, AKAP10, AKAP11, AKAP13, AKAP4, AKR1A1, AKT1, AKT3, ALAS1, ALG10B, ALOX5AP, ALPG, AMH, AMHR2, AMPD1, AMPH, ANGPT1, ANGPTL3, ANK2, ANKHD1, ANKRD2, ANKZF1, ANP32A, ANXA13, ANXA7, AP1AR, AP1G1, AP1S1, AP2M1, AP3B1, AP3S2, AP4M1, APOA1, APOBEC1, APOBEC3C, APOBEC3G, APOC1, APOL1, APP, AQP4, ARCN1, ARF6, ARFGAP3, ARHGAP24, ARHGAP5, ARHGEF15, ARHGEF2, ARHGEF5, ARHGEF6, ARID1A, ARID4B, ARK2N, ARL1, ARL11, ARL3, ARL6IP5, ARMC7, ARNT2, ARPC1B, ARPC5, ARRB2, ARSF, ASAP1, ASCC1, ASH1L, ASL, ASNS, ATF1, ATF5, ATG5, ATG9A, ATP2A1, ATP2A2, ATP4B, ATP5MC3, ATP5MK, ATP6AP1, ATP6V0A2, ATP6V0C, ATP6V0D1, ATPAF1, ATRNL1, ATRX, ATXN1, ATXN10, ATXN7, AURKAIP1, AVEN, AVIL, AVP, AZGP1, B2M, B3GALT4, B3GNT4, BACE1, BACE2, BAD, BAG3, BAIAP3, BANF1, BARD1, BAZ2B, BCAM, BCAS1, BCKDK, BCL11B, BCL2L14, BCL2L2, BDKRB1, BECN1, BEND5, BEND7, BEST1, BGLAP, BGN, BIRC6, BLM, BLMH, BLOC1S2, BLOC1S3, BLVRB, BMERB1, BMP6, BMP8B, BNC2, BNIP2, BNIP3L, BPGM, BRCA2, BRD4, BRD7, BRDT, BRME1, BRSK1, BRSK2, BSPRY, BTBD1, BTBD3, BUB1B, BYSL, C10orf62, C11orf65, C1QB, C1QBP, C1QTNF5, C1orf174, C4A, C4BPA, C4BPB, C5, C6, C7orf25, C8G, C9, C9orf78, CA12, CA6, CA8, CACNA1H, CACNB1, CACNB2, CALD1, CALML3, CAMK1, CAMK2G, CAMKV, CAMLG, CAMP, CAND1, CAP2, CAPNS1, CARD9, CASP10, CASP9, CATSPER1, CAVIN1, CBX3, CBX7, CBX8, CCDC116, CCDC14, CCDC22, CCDC42, CCDC85B, CCDC90B, CCDC92, CCKBR, CCL21, CCL28, CCN4, CCN5, CCNB2, CCNB3, CCND2, CCND3, CCNF, CCNG1, CCNK, CCNL1, CCR1, CCR10, CCR6, CCT2, CCT4, CCT5, CD14, CD151, CD27, CD3E, CD3G, CD44, CD53, CD58, CD5L, CD79A, CD81, CD8B, CD99, CDAN1, CDC14B, CDC16, CDC42EP1, CDC6, CDH15, CDH2, CDH23, CDH3, CDK12, CDK18, CDK2, CDK6, CDKL2, CDR2, CDT1, CDX1, CDX4, CEACAM8, CEBPG, CEBPZ, CELSR3, CENPA, CENPB, CEP152, CEP170, CEP55, CEP72, CEP76, CERT1, CES1, CFAP68, CFB, CFH, CHD8, CHMP2B, CHMP4A, CHMP4B, CHMP5, CHMP6, CHMP7, CHPF, CHRD, CHRNA5, CHST15, CHST9, CIAO2A, CILK1, CIRBP, CKAP5, CKB, CLDN1, CLDN6, CLEC4F, CLIC2, CLIC6, CLIP2, CLK1, CLNS1A, CLSTN1, CLSTN3, CLTB, CLTC, CLTCL1, CLU, CMAS, CNGB1, CNKSR3, CNN1, CNNM3, CNOT2, CNOT3, CNOT8, CNOT9, CNPY4, CNR1, CNR2, CNTF, CNTFR, CNTNAP4, CNTROB, COG3, COL17A1, COL25A1, COL2A1, COL3A1, COL4A1, COL4A6, COL5A3, COL7A1, COL8A1, COL8A2, COL9A3, COMMD2, COMMD4, COPG2, COPS6, COPZ1, COX4I2, COX7A2L, CPE, CPEB1, CPNE4, CPNE6, CR2, CRABP1, CRADD, CREB3, CREB3L3, CREB5, CREBBP, CREBZF, CRELD1, CREM, CRHBP, CRLF2, CRLS1, CRNKL1, CRTC1, CRTC2, CRY2, CRYAB, CRYBA4, CSE1L, CSF1, CSF2RB, CSNK1G2, CSPG4, CSPG5, CSRNP2, CSRP1, CST3, CST5, CST7, CSTF2, CSTPP1, CTBP2, CTCF, CTDSPL, CTF1, CTPS2, CTRC, CTSC, CUBN, CUZD1, CWC22, CXADR, CXCL1, CXCL2, CXCL5, CXXC5, CYB5R1, CYB5R2, CYCS, CYP11A1, CYP11B1, CYP11B2, CYP1A1, CYP2C19, CYTH3, DAB2, DACH2, DAO, DAP3, DAPK2, DAZ1, DAZL, DBF4B, DBN1, DCAF1, DCAF11, DCAF7, DCP1A, DCP2, DDIT4, DDX18, DDX19B, DDX21, DDX49, DEFA5, DFFB, DGCR6L, DGKD, DGKQ, DHRS7B, DHX34, DHX58, DHX9, DIAPH2, DICER1, DLAT, DLG3, DLGAP2, DLGAP3, DLK2, DLX4, DLX5, DMAP1, DMXL2, DNAI1, DNAJC10, DNAJC3, DNMT3B, DOCK3, DOCK9, DPF1, DPH1, DPYSL2, DR1, DRC9, DRD2, DRD3, DRD4, DRD5, DSC2, DSC3, DSCAM, DSN1, DTNB, DTX2, DUOX1, DUOX2, DUSP12, DUSP14, DUSP3, DUSP5, DYNLT3, DYNLT4, DYRK1B, DYSF, DZIP3, E2F4, E2F5, ECHS1, EDEM2, EDNRB, EEA1, EEF1A1, EEF1B2, EEF1D, EFNA2, EFTUD2, EGFL6, EGLN2, EGR2, EGR4, EHHADH, EHMT1, EID2B, EIF2AK1, EIF2B3, EIF3G, EIF3H, EIF3J, EIF4A3, EIF5, EIF5A2, ELAVL4, ELF1, ELF2, ELF4, ELF5, ELK4, ELOF1, EME1, EMG1, EMID1, EMP3, ENTPD5, ENTPD6, EOLA1, EPB41L1, EPB42, EPDR1, EPHA2, EPHA6, EPHA8, EPM2A, EPN3, EPPK1, EPS15L1, ERC1, ERCC1, ERCC3, EREG, ERG, ERH, ESPN, ESS2, ETF1, ETV1, ETV7, EVI5L, EXOC4, EXOSC1, EXOSC3, EXOSC6, EXOSC7, EZR, F10, F11, F11R, F13A1, F2RL1, F2RL3, F9, FA2H, FABP1, FABP3, FAIM2, FAM135B, FAM13C, FAM193B, FANCC, FANCI, FANCL, FAP, FASN, FAT1, FATE1, FBN1, FBP1, FBXL5, FBXO21, FBXO30, FBXO44, FBXW2, FBXW4, FCER1G, FCGR3B, FCN2, FDX1, FES, FEZ1, FEZ2, FFAR1, FGF17, FGF3, FGF5, FGFRL1, FHIT, FHL2, FICD, FIS1, FKBP10, FKBP2, FKBP4, FLACC1, FLII, FMR1, FNBP4, FNDC5, FNTA, FOLR1, FOS, FOXA2, FRAT1, FRAT2, FSD1, FTH1, FTL, FUT7, FXR1, FXYD2, FYN, FZD8, FZR1, GAA, GAB2, GAB3, GABRA3, GABRB1, GABRB2, GABRB3, GABRG3, GAD2, GAL3ST4, GALNT1, GALNT10, GALNT11, GALNT13, GALT, GAN, GAR1, GATA2, GATA4, GATA5, GATA6, GATAD2B, GBE1, GCG, GCK, GDF5, GDF6, GDF7, GDF9, GDNF, GEM, GEMIN4, GFAP, GFI1B, GH1, GIPC2, GJA1, GJB1, GJB3, GM2A, GMCL1, GMEB1, GMFG, GMIP, GNAI1, GNAI2, GNAI3, GNB2, GNB4, GNE, GNG13, GNG3, GNG5, GNL3L, GNPAT, GNPDA1, GOLGA2, GPAA1, GPBP1, GPC4, GPLD1, GPR37, GPRC5C, GPSM2, GPSM3, GREM1, GRHPR, GRIK1, GRIK2, GRIK3, GRIK5, GRIN1, GRIN3B, GRIP2, GRK5, GSC, GSTM4, GTF2A1L, GTF2F2, GTF2H1, GTF2H4, GTF3C2, GTF3C5, GUCA1A, GUSB, GZMA, H1-5, H2AC18, H2AC20, H2AC6, H2BC15, H2BC21, HABP2, HABP4, HACL2, HAMP, HAND2, HAVCR1, HBZ, HCK, HDAC1, HDAC11, HDAC6, HEATR1, HECW1, HERC2, HERC5, HERC6, HEXB, HGS, HHIP, HIP1R, HIPK2, HK2, HLA-A, HLA-DMA, HLA-DPA1, HLA-DPB1, HLA-DRB4, HLA-F, HM13, HMG20B, HMGCL, HMGCR, HNF1A, HNF1B, HNRNPH1, HNRNPUL1, HOMER1, HOMER3, HOMEZ, HOOK1, HOOK2, HOXA10, HOXB8, HOXC13, HOXC4, HOXC8, HOXD12, HP, HPF1, HPN, HPS5, HRH2, HRK, HSD17B14, HSPA1B, HSPA2, HSPB6, HSPB8, HSPE1, HTATSF1, HTR4, HTR7, HTT, HUWE1, HYAL2, HYLS1, ICAM5, IDE, IFITM1, IFNA5, IFNW1, IFT20, IFT80, IGBP1, IGFBP6, IGFBP7, IGSF9, IK, IKBKG, IKZF1, IL10RA, IL10RB, IL13, IL18R1, IL1R2, IL21R, IL22RA1, IL23A, IL25, IL27, IL33R, IL6R, IL6ST, IL9R, ILF2, ILK, INHBB, INPPL1, INTS1, IQGAP2, IRAK1, IRAK4, IRF1, IRF2BP2, IRF9, IRX4, ISG20L2, ITGA10, ITGA2, ITGAM, ITGB6, ITGB7, ITIH3, ITPKB, ITPRIP, ITPRIPL1, JAG2, JAK1, JAM2, JARID2, JDP2, JMY, JPH2, JPH3, JUND, KANK1, KATNB1, KCNA1, KCNA2, KCNA5, KCNAB2, KCND1, KCND2, KCNE1, KCNF1, KCNG1, KCNIP4, KCNJ1, KCNJ16, KCNJ3, KCNJ6, KCNJ8, KCNJ9, KCNN4, KCNQ5, KCNV2, KCTD17, KDELR1, KDM4B, KDM6A, KHDRBS2, KIAA0408, KIF11, KIF18A, KIF4A, KIF5A, KIFC2, KIR2DS4, KLC1, KLF10, KLK4, KLK5, KLRC3, KLRK1, KNTC1, KPNA4, KPNA5, KRT15, KRT17, KRT31, KRT5, KRTAP3-2, L1CAM, L3MBTL2, LALBA, LAMB1, LAMP2, LANCL1, LAPTM4A, LARS1, LATS2, LCAT, LCN2, LCT, LDB1, LDHD, LEF1, LEMD3, LFNG, LGALS4, LGI1, LHB, LIFR, LILRB4, LIMS2, LIN7C, LITAF, LMNB2, LMX1A, LMX1B, LNX2, LOXL1, LPAR1, LPAR3, LPP, LRP1, LRP10, LRP1B, LRRC18, LRRC4C, LSM6, LSM7, LSP1, LTA, LTBP3, LTBP4, LTBR, LTF, LY96, LYAR, LYL1, LYPD3, LYPLA1, LYPLA2, LZTS1, MACF1, MAD2L1, MAEA, MAGEE1, MAGI1, MAGOH, MALT1, MAOA, MAP1LC3A, MAP1LC3B, MAP2K3, MAP2K4, MAP3K1, MAP3K10, MAP3K13, MAP3K2, MAP3K4, MAP3K6, MAPK12, MAPK14, MAPK1IP1L, MAPK8IP2, MAPKAPK2, MAPKAPK3, MAPKAPK5, MARCKSL1, MAST3, MATN1, MBTPS2, MC5R, MCFD2, MCHR1, MCM3, MCM4, MCM8, MCRS1, MED12, MED21, MED25, MED26, MED27, MED9, MEGF11, MEIS3, METAP2, METTL9, MEX3D, MFN2, MGAT1, MGLL, MICAL1, MICB, MID1, MITD1, MITF, MKNK1, MMP14, MMP19, MMP2, MMP25, MMP26, MMP7, MMS19, MORF4L2, MORN2, MPDU1, MPHOSPH10, MPHOSPH9, MPO, MPP1, MPP2, MPP3, MPZ, MRPL28, MRPL38, MRPS22, MRPS26, MS4A1, MS4A3, MSR1, MT1F, MTAP, MTCH1, MTCH2, MTG1, MTNR1B, MTPN, MTR, MUC16, MUC2, MUC20, MUC7, MYBL1, MYBPC1, MYCBP2, MYCBPAP, MYD88, MYH1, MYH7, MYL3, MYO18B, MYO3A, MYO6, MYO7A, MYOG, MYOM1, MYOZ1, MYPOP, MYRIP, MYT1, NAA10, NAB2, NACA, NACC1, NAGA, NAT1, NBAS, NBEA, NBR1, NCAM2, NCAPG2, NCDN, NCF2, NCK1, NCKIPSD, NCR1, NCS1, NDC80, NDEL1, NDFIP2, NDN, NDUFA6, NDUFB10, NDUFB9, NDUFV1, NDUFV2, NEBL, NEFH, NEK1, NEK3, NELL1, NELL2, NET1, NEUROD1, NF2, NFATC2IP, NFE2L1, NFRKB, NFU1, NHLRC1, NID1, NIN, NINL, NIP7, NISCH, NKD1, NKX2-1, NKX2-5, NLE1, NLRC4, NMB, NMBR, NME4, NME5, NMT1, NOC2L, NOC4L, NOL3, NOL4, NOL8, NOM1, NOMO3, NOS1AP, NOX1, NPAS2, NPC2, NPFFR2, NPNT, NPPC, NPY, NPY1R, NPY2R, NQO2, NR1D1, NR2C2AP, NR2E3, NR4A1, NR4A2, NR5A2, NR6A1, NRAP, NRBP1, NRP1, NSL1, NTAQ1, NTF3, NUCB2, NUDT14, NUDT3, NUDT5, NUF2, NUFIP1, NUP153, NUP62, NUP62CL, NUP88, NXF2, OAZ3, OGT, OLA1, OPN1LW, OSBP2, OTUD5, OTUD7B, OTX1, OVGP1, OXTR, P2RX1, P2RX4, P2RX6, P2RY12, P2RY2, PABPC1, PACSIN1, PACSIN2, PAFAH1B1, PAICS, PAK3, PAN2, PARD6G, PARP1, PAWR, PAX6, PBK, PBRM1, PBX3, PCBD1, PCBD2, PCBP3, PCBP4, PCDH17, PCDHA4, PCNP, PCNT, PCP4, PCSK1, PCSK5, PCSK6, PCSK7, PCYT1A, PDCD11, PDCD7, PDE1A, PDE4D, PDE5A, PDIA6, PDILT, PDLIM1, PDLIM3, PDP1, PDP2, PDPN, PEDS1-UBE2V1, PER1, PEX1, PEX2, PFDN2, PFKFB2, PFKP, PGAM5, PGM1, PGR, PGS1, PHF1, PHF12, PHKG1, PHKG2, PI4K2B, PI4KA, PICALM, PIGR, PIK3CD, PIK3R1, PILRA, PIP4K2A, PIP5K1B, PITPNB, PITPNC1, PJA2, PKD2, PKHD1, PKIB, PKLR, PKMYT1, PKN2, PKP1, PKP2, PKP4, PLA2G10, PLA2G15, PLA2G4A, PLAAT3, PLCG2, PLEK, PLEKHA8, PLEKHM1, PLIN1, PLIN3, PLK1, PLK4, PLP1, PLRG1, PLSCR3, PLXDC1, PLXNA2, PLXNB3, PMCH, PMF1, PML, PMPCA, PMS2, PNKD, PNRC1, POLA2, POLB, POLDIP2, POLDIP3, POLE, POLE2, POLG, POLR1A, POLR1C, POLR1E, POLR2I, POLR2J, POLR3A, POLR3C, POLR3H, POMC, PON1, POU1F1, POU3F3, POU3F4, POU4F2, PPARD, PPARG, PPFIA1, PPFIA3, PPHLN1, PPID, PPIL2, PPOX, PPP1R12B, PPP1R9B, PPP2R2A, PPP2R5B, PPP3R1, PPRC1, PQBP1, PRAF2, PRC1, PRDM2, PREP, PRF1, PRICKLE1, PRKAB2, PRKAG3, PRKCE, PRKCI, PRKCZ, PRKDC, PRKG2, PRL, PRMT8, PRPF3, PRPF8, PRRX1, PSAP, PSD, PSG2, PSG5, PSIP1, PSMA1, PSMA5, PSMB1, PSMB3, PSMB7, PSMC2, PSMC3IP, PSMD13, PTBP1, PTEN, PTGDR, PTGER3, PTGIR, PTGS1, PTH, PTH1R, PTH2, PTH2R, PTK2, PTP4A2, PTPN13, PTPN14, PTPN18, PTPN21, PTPN23, PTPN3, PTPRA, PTPRC, PTPRR, PTPRS, PTPRU, PTPRZ1, PTTG1IP, PUF60, PURB, PWP1, PYDC2, PYGB, QPRT, RAB11A, RAB11FIP2, RAB35, RAB3B, RAB3C, RAB3IL1, RAB40C, RAB4A, RAB4B, RAB5A, RAB5B, RAB5C, RAB6B, RAB9A, RABGEF1, RABGGTA, RAC3, RAET1G, RAG1, RALA, RALB, RALGDS, RAMP1, RANBP9, RAP1B, RAPGEF4, RAPGEF6, RARG, RASGEF1C, RASGRP1, RASGRP4, RASL12, RASSF2, RASSF8, RAVER2, RAX2, RB1, RB1CC1, RBAK, RBM4, RBM42, RBM7, RBM8A, RBMS1, RBP3, RBP4, RCAN2, REG1A, RELN, REN, REPS1, REST, REV3L, REX1BD, RFC2, RFFL, RFX2, RFX5, RFX6, RFXANK, RGL4, RGMA, RGS20, RGS9BP, RHO, RHPN1, RHPN2, RICTOR, RILPL2, RIPK1, RLN2, RNASE6, RNASEL, RNF11, RNF126, RNF168, RNF19A, RNF216, RNF32, RNF40, RNF8, RNPS1, RO60, ROBO1, ROBO2, ROM1, RORC, RP1, RP2, RPH3A, RPL10, RPL12, RPL14, RPL22, RPL24, RPL31, RPL36, RPL38, RPL4, RPL41, RPL6, RPLP2, RPN1, RPS16, RPS2, RPS6KA4, RPS6KA5, RPS6KA6, RPS6KC1, RRAD, RRAS, RREB1, RRH, RRM2, RRP12, RRP9, RSF1, RTN4R, RTRAF, RUSC1, RUSC2, RXFP2, RYK, S100A13, S100A7, S100P, S1PR1, S1PR2, S1PR3, S1PR5, SAA2, SACM1L, SACS, SAFB, SALL1, SAMD3, SAMM50, SAP130, SAP30BP, SAR1A, SATB2, SCARB2, SCD, SCHIP1, SCN1B, SCN3A, SCN3B, SCN8A, SCOC, SDHAF2, SDSL, SEC11A, SEC31A, SECISBP2, SELL, SEMA4G, SEMA6D, SEMG1, SEPHS1, SERF2, SERPINA4, SERPINA5, SERPINE1, SERPINF1, SETBP1, SETD2, SF1, SF3B1, SF3B4, SFPQ, SFRP2, SGCB, SGK3, SGMS1, SGO2, SH2D1A, SH3BP5, SH3GLB1, SH3GLB2, SHB, SHCBP1, SHD, SHE, SHF, SHISA5, SIGLEC5, SIGLEC6, SIN3A, SIPA1L1, SIRAL1, SIRPA, SIRT2, SIRT6, SIT1, SIX5, SLC12A3, SLC15A1, SLC16A1, SLC16A2, SLC1A3, SLC1A6, SLC22A12, SLC22A6, SLC25A36, SLC25A4, SLC2A2, SLC35E1, SLC4A1, SLC5A1, SLC5A7, SLC6A1, SLC6A2, SLC6A8, SLC7A8, SLC8A2, SLC8A3, SLC9A3, SLC9A4, SLC9A5, SLC9A6, SMAD5, SMAD7, SMARCB1, SMARCD3, SMCP, SMG5, SMG6, SMNDC1, SMPD1, SMPD2, SMUG1, SMURF2, SNAPC1, SNAPC4, SNCA, SNCAIP, SNIP1, SNPH, SNRPB, SNRPB2, SNRPD1, SNRPD3, SNTA1, SNTB1, SNX3, SNX33, SNX5, SNX7, SOCS6, SOD1, SOD2, SOFU1, SORD, SORL1, SOX2, SOX30, SP140, SP2, SPAG4, SPARCL1, SPC25, SPDYA, SPEN, SPHK2, SPHKAP, SPINK1, SPINT1, SPON1, SPRY1, SPSB1, SRA1, SRCAP, SRCIN1, SREBF1, SRFBP1, SRP68, SRPK2, SRRT, SRY, SS18, SSH2, SSH3, SSR4, SSTR1, ST3GAL2, STAG1, STAM, STAR, STATH, STC2, STIM1, STIM2, STK24, STK35, STK36, STMN1, STMN2, STMN4, STOML2, STOML3, STRADA, STRADB, STRN3, STX18, STX3, STX5, STX8, STXBP3, STYX, SUB1, SUCLG1, SUCLG2, SULT2B1, SUMO1, SUPT3H, SUSD1, SYNCRIP, SYNE1, SYNJ2BP, SYT11, SYT2, SYT3, SYT4, SYTL4, SYVN1, TACR1, TACR2, TADA3, TAF1, TAF13, TAF15, TAF7L, TAF9B, TALDO1, TARBP2, TASP1, TAX1BP1, TBC1D1, TBC1D3F, TBCB, TBCE, TBK1, TCAP, TCFL5, TCP10L, TEAD4, TENT5B, TFAP2B, TFDP1, TFEB, TFG, TFPI, TFR2, TGFB3, TGFBI, TGM2, TH, THBS3, THOP1, THRB, THUMPD3, TIMELESS, TIMM17B, TIMM50, TIRAP, TLE3, TLN2, TLR1, TLR2, TLR4, TLR6, TLX2, TM2D1, TMBIM6, TMED1, TMED10, TMEM11, TMEM139, TMEM161A, TMEM214, TMEM222, TMEM33, TMEM43, TMEM62, TMSB10, TNC, TNF, TNFAIP6, TNFRSF10D, TNFRSF12A, TNFRSF13B, TNFRSF14, TNFRSF17, TNFRSF18, TNFRSF6B, TNFRSF8, TNFSF12, TNFSF13, TNIK, TNNC2, TNNI1, TNRC6B, TNS1, TOE1, TOM1L2, TOMM20, TOP3A, TP53BP1, TP53BP2, TPBG, TPI1, TPO, TPP1, TPPP, TPR, TRA2B, TRAF3, TRAF3IP3, TRAT1, TRIM11, TRIM17, TRIM41, TRIP10, TRIT1, TRO, TRPC5, TRPC6, TRPS1, TRPV5, TRPV6, TSG101, TSNAX, TSPAN15, TSPAN4, TSPAN6, TSPAN7, TSPO, TSPYL4, TSR2, TSSC4, TTC17, TUBB, TUBB3, TUFM, TUFT1, TWF2, TWIST1, TXK, TXLNB, TXN, TXNDC17, TXNDC9, TYK2, U2AF2, UBA1, UBAC1, UBAC2, UBB, UBE2D2, UBE2G1, UBE2J2, UBE2N, UBE4A, UBLCP1, UBOX5, UBR5, UBXN6, UCHL5, UFD1, UGGT1, UGP2, ULBP1, ULK1, ULK2, UNC5A, UNG, UPP2, UQCRC1, USH1C, USHBP1, USP1, USP2, USP20, USP28, USP40, USP5, USP54, UTF1, UTP6, UXS1, VAMP8, VANGL2, VAPA, VAPB, VAV2, VBP1, VCAN, VEPH1, VIPR1, VPREB3, VPS28, VPS35, VPS36, VPS37A, VPS37B, VPS39, VPS45, VSX2, VTA1, WBP1, WDR25, WDR44, WDR5, WDR6, WDR62, WDR7, WDR77, WFS1, WIPI2, WNK4, WNT1, WRN, WRNIP1, WTAP, WWP2, XCL1, XIRP1, XPO5, XPO6, XRCC2, XRCC3, YARS1, YTHDC1, YWHAQ, YY1, ZBTB11, ZBTB3, ZBTB44, ZBTB6, ZC3H11A, ZC3H7A, ZC4H2, ZDHHC7, ZFAND3, ZFAND5, ZFP64, ZFPL1, ZHX2, ZIC3, ZMYND10, ZNF142, ZNF146, ZNF155, ZNF197, ZNF202, ZNF239, ZNF274, ZNF334, ZNF354A, ZNF488, ZNF580, ZNF592, ZNF593, ZNF646, ZNF652, ZNF655, ZNF709, ZNF764, ZNF821, ZNF83, ZNF91, ZNHIT3, ZNHIT6, ZP2, ZSCAN21, ZUP1, ZYG11B
Column: 12859_2017_1969_MOESM2_ESM.xls-Sheet1-CUTC
Caption: Table 3. The precision, recall and F-measure of CPL algorithm based on RGFSN are 0.3**2**  PredictedComplex.xls is the prediction results of CPL algorithm based on RGFSN. (XLS 622 kb)

Paper: PMC5751769 (part 2 of 10)
